Gene lists read by software from the paper's tables and supplementary files (Rummagene). Names were converted to human gene symbols, whatever the organism studied; row order is not kept.

Genes (246): A2M, ACKR3, ADA, ADAMTS2, ADAMTS4, ADAMTSL1, ADAP2, ADCY3, ADCY4, ADGRA2, ADH1A, ADH1C, ADM, ADRA2C, AEBP1, AKAP12, AKR1C1, AKR1C3, ANGPT2, ANTXR2, AOC3, APOL2, ARAP3, ARHGAP6, ATP1B2, ATP1B3, ATP2B4, ATP5PF, ATP8B2, BCAR1, BDKRB1, BDKRB2, BMX, C1QTNF2, C1R, C1S, C2, C3, CCL15, CCL2, CCN5, CD36, CD99, CDH23, CFD, CHRD, CLDN5, CLEC14A, CLEC2B, CLEC3B, CLIC2, CLIC5, CNDP2, COL12A1, COL15A1, COL16A1, COL18A1, COL1A1, COL1A2, COL3A1, COL5A1, COL5A2, COL6A1, CPE, CPXM2, CTSC, CXCL12, CYP1B1, DBN1, DCHS1, DCLK1, DCN, DLC1, DMRT2, DOK1, DPT, DPYSL3, DYSF, EBF1, ECM2, EDNRB, EGFL7, EHD2, ELN, EMILIN2, EML1, EPAS1, ERN1, ESAM, F13A1, FABP5, FADS1, FAM107A, FAP, FBLN1, FBLN2, FBLN5, FCGRT, FGFR1, FKBP9, FLI1, FOXN3, FSTL1, FYN, FZD4, GATA6, GDF10, GFPT2, GGT5, GLI1, GMFG, GNG11, GPER1, GPR20, GREM2, GRIA1, GRK5, HTRA1, HTRA3, ICAM2, ID1, IFI27, IFITM1, IFNA7, IGF1, IGFBP5, IGFBP6, IGFBP7, IL3RA, ITGA1, ITGB1BP2, JAM2, JCHAIN, KAZALD1, KLK2, LAMA4, LAMC1, LAX1, LBR, LEP, LEPR, LHX6, LILRB5, LMO2, LOXL1, LPL, LRP1, LTBP1, LUM, LY96, MAN1C1, MBNL1, MEOX2, MFAP2, MFAP4, MFNG, MGLL, MITF, MPP1, MX2, MYH14, MYOC, NID2, NOTCH4, NR1H3, NR2F1, NR2F2, NRP1, OGN, OLFM1, PAX4, PCOLCE2, PCSK5, PDE2A, PDGFRB, PDGFRL, PECAM1, PIM1, PLA2G2D, PLXND1, PMEPA1, PPP1R16B, PROCR, PRRX2, PRSS8, PTGDS, PTGIS, PTPRH, PXDN, PXN, PZP, RBP4, RBP7, RBPJ, RCAN2, RECK, RGS16, RGS5, RNASE1, ROBO4, RPS6KA2, RUNX2, S100A10, S100A4, SERPINF1, SFRP2, SFRP4, SH3BP5, SH3KBP1, SHOX2, SLC2A14, SLIT2, SLIT3, SNX13, SOD3, SPARC, SPOCK1, SPON2, SPRY1, SRPX, ST3GAL1, STX2, SULF2, SVEP1, TBX1, TBX2, TEK, TFPI, TGFBI, THBD, THBS2, TIMP2, TIMP3, TIMP4, TNFRSF14, TNS1, TNXB, TPST1, TRPV2, TSPAN3, TWIST2, UCHL1, VAMP5, VEGFD, VWF, WNT11
Column: bcr1608-S9.xls-GO_Terms_Associated_With_Stroma-Gene
Caption: Additional file 9A complete list of GO categories overrepresented by the normal epithelium and normal stroma gene signatures  Click here for file

Genes (30): AFDN, ANK3, ATP2C1, CDC50B, CDH1, CEACAM1, CFAP68, CHMP4C, CLDN3, COL17A1, COL4A5, DSP, ENTREP1, ERBB2, F11R, FANCF, FRAT2, GJE1, KIT, KRT14, KRT15, LAD1, LAMA3, LAMB3, MYO6, NEDD4L, PNPLA4, TESMIN, TPD52L1, TTC39A
Column: bcr1608-S9.xls-GO_Terms_Associated_With_Epi-Gene
Caption: Additional file 9A complete list of GO categories overrepresented by the normal epithelium and normal stroma gene signatures  Click here for file

Genes (1308): A2M, ABCA5, ABCA6, ABHD11, ABHD6, ABI3BP, ABLIM3, ABRACL, ACADSB, ACKR3, ACTG2, ACTR3B, ACTR6, ACYP2, ADA, ADAMTS2, ADAMTS4, ADAMTS9, ADAMTSL1, ADAMTSL4, ADAP2, ADCY3, ADCY4, ADGRA2, ADGRE2, ADGRG1, ADGRL3, ADGRV1, ADH1A, ADH1C, ADM, ADPRHL1, ADRA2A, ADRA2C, AEBP1, AEBP2, AFDN, AGL, AGPAT4, AHCTF1, AHCY, AHNAK2, AIFM2, AIG1, AK3, AK5, AKAP1, AKAP12, AKAP13, AKAP9, AKR1C1, AKR1C3, AKT3, ALDH1A1, ALDH7A1, ALDH9A1, ALG1, ALPL, AMD1, AMIGO2, AMPD1, ANGPT2, ANGPTL1, ANK3, ANKHD1-EIF4EBP3, ANKRA2, ANKRD36B, ANKRD37, ANKS6, ANO1, ANTXR1, ANTXR2, ANXA8, AOC3, AP1S2, AP3D1, AP4B1, APBB1IP, APOD, APOL2, APOL3, APOL6, APRT, AQP5, ARAP3, AREG, ARHGAP28, ARHGAP6, ARHGEF10, ARHGEF28, ARHGEF5, ARID1A, ARID5A, ARL6IP5, ARMCX5, ARMCX6, ASAP1, ASAP2, ASB9, ASPA, ASRGL1, ATG16L1, ATOX1, ATP1A2, ATP1B1, ATP1B2, ATP1B3, ATP2B4, ATP2C1, ATP5PF, ATP6V1E2, ATP8B2, ATP8B4, ATP9B, ATXN2, AUTS2, AZGP1, AZI2, BAALC, BAMBI, BASP1, BAZ1A, BBOX1, BBS1, BCAR1, BCKDHB, BCL11A, BCL6B, BCL7A, BCLAF3, BCORL1, BDKRB1, BDKRB2, BECN1, BEX1, BEX2, BHLHE22, BHLHE41, BHMT2, BIK, BMX, BSPRY, C19orf12, C1D, C1QTNF2, C1R, C1S, C2, C3, C4BPA, CA12, CABYR, CADM1, CAMK1D, CAMK2N2, CAPN1, CAPN6, CARD10, CARD8, CARNMT1, CASK, CAVIN1, CAVIN2, CAVIN3, CBFA2T3, CBLB, CBR4, CCDC178, CCDC3, CCDC50, CCDC6, CCDC80, CCDC88A, CCL13, CCL15, CCL19, CCL2, CCL28, CCM2L, CCN1, CCN5, CCNG2, CCT6B, CD109, CD1C, CD24, CD248, CD34, CD36, CD59, CD93, CD99, CD99L2, CDC40, CDC42SE1, CDC50B, CDCP1, CDH1, CDH11, CDH23, CDH3, CDK13, CDKN1C, CDKN2C, CDO1, CEACAM1, CEBPA, CELF2, CEP104, CEP135, CEP15, CFAP68, CFAP97, CFD, CFHR1, CFL2, CH25H, CHAF1B, CHCHD1, CHI3L1, CHI3L2, CHKA, CHMP4C, CHN1, CHRD, CHRDL1, CHRDL2, CHRNB3, CHST7, CHST9, CILP, CISH, CITED4, CLDN12, CLDN3, CLDN5, CLDN8, CLEC14A, CLEC2B, CLEC3B, CLIC2, CLIC5, CLIC6, CLIP3, CLMP, CLTCL1, CLTRN, CMIP, CMTM7, CNDP2, CNN1, CNNM4, CNOT7, CNRIP1, COG2, COL12A1, COL14A1, COL15A1, COL16A1, COL17A1, COL18A1, COL1A1, COL1A2, COL3A1, COL4A5, COL5A1, COL5A2, COL6A1, COLEC11, COLEC12, COPB2, COPZ2, CORO2A, COXFA4L3, CPE, CPEB1, CPN2, CPT1C, CPXM2, CREB3L4, CREB5, CREM, CRIPT, CRY2, CRYL1, CSPG4, CSRP1, CSRP2, CST5, CSTF3, CTAGE6, CTNNB1, CTNND2, CTSC, CTSH, CTSK, CX3CL1, CX3CR1, CXCL12, CXCL2, CXCR4, CXXC4, CYP1B1, CYP2J2, CYSTM1, DAB2, DACT1, DACT2, DBN1, DCAF11, DCAF4, DCHS1, DCLK1, DCN, DCP1A, DCUN1D1, DDAH1, DDR1, DENND11, DEPTOR, DET1, DFFA, DHCR24, DIAPH2, DIMT1, DLC1, DLG3, DLG5, DLL1, DMAC2L, DMD, DMKN, DMRT2, DMRT3, DMXL1, DNAJB4, DNAJC3, DNAJC8, DOCK11, DOK1, DOK3, DOK6, DOLPP1, DPH2, DPT, DPYSL2, DPYSL3, DSC3, DSP, DYM, DYNC1LI2, DYNLRB2, DYSF, DZANK1, EAPP, EBF1, ECHDC3, ECM2, ECRG4, ECT2, EDN3, EDNRB, EFCAB11, EFHD1, EGFL7, EHBP1, EHD2, EHF, EIF1AX, EIF2AK2, ELAPOR1, ELF4, ELF5, ELL2, ELL3, ELN, EMCN, EMILIN2, EML1, EMP1, EMX2, ENOSF1, ENTREP1, EPAS1, EPCAM, EPHX2, EPN3, EPS8, ERBB2, ERN1, ESAM, ESR1, ESRRA, ESRRG, ETHE1, EZR, F11R, F13A1, F2RL2, F8, FA2H, FABP4, FABP5, FADS1, FAM107A, FAM110A, FAM120AOS, FAM13C, FAM156A, FAM20A, FAM241B, FAM3B, FANCD2, FANCF, FANK1, FAP, FARP1, FBLN1, FBLN2, FBLN5, FBN1, FBP1, FBXL16, FBXL7, FBXO21, FBXO3, FBXO32, FBXO36, FCGBP, FCGRT, FCN3, FDCSP, FERMT1, FFAR4, FGFBP3, FGFR1, FGL2, FILIP1, FKBP9, FLI1, FLRT2, FMC1, FNBP1L, FNDC3B, FOLH1, FOLR1, FOXA1, FOXN3, FOXO1, FOXP1, FRAT2, FREM1, FRMD4A, FSTL1, FXYD3, FYN, FZD1, FZD3, FZD4, FZD8, G0S2, G3BP2, GABRE, GABRP, GADD45B, GALM, GALNT1, GALNT15, GALNT3, GALNT7, GARRE1, GATA6, GBE1, GDF10, GEM, GET4, GFOD1, GFPT2, GGA2, GGN, GGT5, GID8, GIMAP1, GIMAP4, GIMAP5, GIMAP8, GJE1, GK, GLDN, GLI1, GMFG, GMPPB, GNAZ, GNB4, GNG11, GNLY, GNPNAT1, GOLIM4, GOLPH3L, GPAM, GPD1L, GPER1, GPHA2, GPHB5, GPNMB, GPR135, GPR137B, GPR20, GPSM1, GRB10, GREM2, GRHL2, GRIA1, GRID1, GRK5, GRP, GSTA1, GSTM5, GSTO2, GTF2H5, H2AC6, H3C1, H3C10, H3C6, H3C7, H4C13, H4C3, H4C4, HADH, HBD, HCAR1, HCFC1R1, HDAC9, HDC, HDHD2, HEPH, HES1, HEY1, HEY2, HEYL, HIP1R, HLCS, HMCN1, HMGB1, HMOX1, HNRNPDL, HOXA2, HOXC8, HOXD3, HOXD8, HRH1, HS2ST1, HS6ST2, HSD17B1, HSD17B11, HSD17B2, HSPA12A, HSPA12B, HSPH1, HTRA1, HTRA3, HYAL2, ICA1, ICA1L, ICAM2, ID1, IDS, IFFO1, IFI16, IFI27, IFI27L1, IFI44L, IFIT1, IFITM1, IFNA7, IFNLR1, IFT22, IGDCC4, IGF1, IGFBP5, IGFBP6, IGFBP7, IL10RA, IL16, IL17D, IL1B, IL20RA, IL27RA, IL36B, IL3RA, IMMP2L, IMPACT, INIP, IPO9, IQCB1, IQCE, IRAG1, IRX2, IRX3, IRX4, IRX5, ISCA2, ITCH, ITGA1, ITGB1BP2, ITM2A, ITPK1, ITSN1, IVNS1ABP, JAGN1, JAK3, JAM2, JCHAIN, KANK2, KATNAL1, KAZALD1, KBTBD4, KBTBD6, KCNB1, KCNC2, KCND2, KCNE1, KCNJ16, KCNJ8, KCTD1, KCTD12, KCTD3, KDM6A, KGD4, KIAA0930, KIAA1217, KIDINS220, KIF13B, KIF16B, KIF1B, KIF9, KIRREL1, KIT, KLF12, KLF13, KLF2, KLF5, KLF6, KLHDC2, KLHDC9, KLHL21, KLHL3, KLHL9, KLK10, KLK11, KLK2, KLK8, KLRG1, KMO, KRT14, KRT15, KRT23, KRTCAP3, LAD1, LAMA3, LAMA4, LAMB3, LAMC1, LAMC2, LATS2, LAX1, LBR, LCE2C, LCN2, LDLRAD4, LENG8, LEP, LEPR, LGR4, LHFPL6, LHPP, LHX1, LHX6, LILRB5, LIMA1, LIMK2, LIMS3, LIPE, LMCD1, LMO2, LOXL1, LPA, LPL, LRIG1, LRP1, LRRC1, LRRC17, LRRFIP1, LRRN1, LSS, LTBP1, LUC7L, LUM, LY75, LY96, LYPLA1, LYSMD1, LYVE1, MAGEF1, MAL2, MAN1C1, MAP3K20, MAP4K4, MARVELD2, MBNL1, MBTPS1, MCCC1, MCTP1, MEAK7, MECOM, MEF2A, MEF2C, MEIS1, MEIS2, MELTF, MEOX2, MESP1, METRNL, MFAP2, MFAP4, MFNG, MGAT3, MGLL, MIA, MIA2, MICU2, MITF, MKRN1, MLLT10, MLPH, MMD, MMP19, MMP7, MOB3B, MOB4, MORN2, MPLKIP, MPP1, MPZL1, MRPL30, MRPL43, MRPL45, MRPL53, MRPL57, MRPL58, MRPS35, MSN, MSX2, MTCL1, MTHFR, MUC1, MX2, MXI1, MYB, MYC, MYCBP2, MYCT1, MYH14, MYO5B, MYO6, MYOC, MYRIP, NAGPA, NAIF1, NAPG, NAV1, NAV2, NBL1, NBPF14, NBR1, NCF2, NDFIP2, NDN, NDUFA7, NEBL, NECTIN3, NEDD4L, NFE2L1, NHERF1, NHSL3, NID2, NIPAL3, NIPSNAP3A, NLRP1, NME5, NNMT, NOTCH4, NOX4, NPY2R, NR1H3, NR2F1, NR2F2, NR3C1, NR4A1, NREP, NRG1, NRIP2, NRN1, NRP1, NTRK2, NUAK1, NUP133, NUP35, NUP98, NXT2, OAF, OAT, OBSCN, OCA2, OFD1, OGA, OGFRL1, OGN, OLFM1, OLFM4, OLFML2A, OPTC, ORMDL2, OSBPL1A, OSGEPL1, OSGIN1, OSR2, OVOL1, OVOL2, OXCT2, OXTR, P2RY14, P2RY2, P2RY6, P4HA2, PAIP1, PAK5, PAM, PAPLN, PARP14, PATZ1, PAX4, PCOLCE2, PCSK5, PDCD4, PDCL3, PDE1A, PDE2A, PDE4A, PDE4DIP, PDE6B, PDGFA, PDGFC, PDGFRA, PDGFRB, PDGFRL, PDLIM3, PDLIM5, PDPN, PDS5A, PDZK1, PDZK1IP1, PEA15, PECAM1, PEPD, PERP, PEX11B, PGAP4, PHF2, PHLDA1, PHLDB2, PHLDB3, PI16, PIERCE1, PIEZO2, PIGK, PIGM, PIGP, PIGV, PIM1, PITPNA, PLA2G2D, PLAAT1, PLAGL1, PLAT, PLCG2, PLD1, PLEK2, PLEKHA1, PLEKHF2, PLEKHO1, PLEKHO2, PLEKHS1, PLIN1, PLK2, PLN, PLPP1, PLPP7, PLXNA4, PLXND1, PMEPA1, PML, PMP22, PNPLA4, POGZ, POLD3, POLR3B, POP1, POU2F1, PPA2, PPCDC, PPFIBP2, PPIL3, PPM1A, PPOX, PPP1CB, PPP1R16A, PPP1R16B, PPP1R18, PPP1R3C, PPP1R9B, PPP2R3A, PPP2R5C, PPP6C, PPT2, PRAC1, PRCP, PRICKLE1, PRKCB, PRKCZ, PRLR, PRND, PROCR, PROS1, PRPSAP1, PRRX2, PRSS16, PRSS22, PRSS23, PRSS8, PSIP1, PTAR1, PTCHD1, PTER, PTGDS, PTGIS, PTPN3, PTPRF, PTPRH, PTPRK, PTPRM, PTPRT, PTS, PURB, PXDN, PXK, PXN, PYGL, PZP, QTRT2, RAB11FIP1, RAB11FIP4, RAB15, RAB31, RAB35, RAB4A, RABEP1, RAD18, RAD54L2, RALBP1, RALGPS1, RARRES2, RASD1, RASEF, RASGRP2, RASIP1, RASL10A, RASSF2, RASSF4, RASSF7, RBBP8, RBKS, RBM11, RBM8A, RBMS3, RBP4, RBP7, RBPJ, RCAN1, RCAN2, RCAN3, RDH5, RECK, REEP5, REPS1, REV3L, RFTN1, RGL1, RGL2, RGN, RGS16, RGS2, RGS5, RHBDL2, RHOBTB1, RHOJ, RIC3, RIMS3, RIPK4, RMI1, RNASE1, RNF128, RNF141, RNF151, RNF213, ROBO4, ROPN1, RPA4, RPL39L, RPLP0, RPRD1A, RPS6, RPS6KA2, RRAGC, RRN3, RSPH1, RSPO3, RUNDC3B, RUNX1T1, RUNX2, S100A10, S100A14, S100A4, SAMD4A, SAR1B, SARDH, SASH1, SAXO6, SAYSD1, SBSPON, SCARB1, SCGB2A1, SCGB3A1, SCNN1D, SCUBE2, SCYL2, SCYL3, SDC1, SDR42E1, SDSL, SEC31A, SECTM1, SELE, SELP, SEMA3D, SERP1, SERPINB9, SERPINF1, SERTAD4, SFI1, SFRP1, SFRP2, SFRP4, SFSWAP, SH2B3, SH3BP5, SH3KBP1, SH3RF1, SH3YL1, SHANK2, SHANK3, SHC1, SHC4, SHOX2, SHROOM3, SIDT1, SINHCAF, SIPA1L3, SIRT3, SLC12A2, SLC16A14, SLC19A3, SLC20A2, SLC22A3, SLC25A12, SLC26A4, SLC27A5, SLC2A14, SLC30A4, SLC31A2, SLC35F3, SLC38A1, SLC39A11, SLC39A4, SLC39A8, SLC45A3, SLC9A9, SLIT2, SLIT3, SLITRK6, SLPI, SMAD1, SMAD3, SMC1A, SMCO4, SNCAIP, SNED1, SNRK, SNRNP48, SNTB2, SNX13, SNX21, SOCS3, SOD3, SORBS1, SORD, SORL1, SOX17, SOX7, SP5, SPAG9, SPARC, SPEG, SPINT2, SPOCK1, SPON2, SPRY1, SPTSSA, SRPX, SRPX2, ST3GAL1, ST3GAL2, STAC2, STARD13, STARD8, STARD9, STC2, STOM, STON1, STX2, STXBP4, SUCO, SUDS3, SULF2, SULT1A2, SUSD3, SVEP1, SYNE1, SYNE3, SYNM, SYNPO2, TAC1, TACC1, TACC2, TACSTD2, TANK, TBC1D8, TBCD, TBL1X, TBX1, TBX15, TBX2, TC2N, TCEA3, TCF4, TECPR2, TEK, TENT5A, TESK2, TESMIN, TFAP2B, TFCP2L1, TFPI, TGFBI, THAP4, THBD, THBS2, THEMIS2, THSD1, TIFA, TIGD2, TIMM10, TIMP2, TIMP3, TIMP4, TIPARP, TLE2, TMC5, TMC6, TMCC1, TMEM200A, TMEM204, TMEM237, TMEM254, TMEM259, TMEM37, TMEM42, TMLHE, TMTC1, TNFRSF14, TNFRSF17, TNFRSF1A, TNFSF10, TNNC2, TNS1, TNS4, TNXB, TOB1, TOP1MT, TOR2A, TP53TG3, TP63, TPCN1, TPD52, TPD52L1, TPM1, TPM4, TPO, TPR, TPST1, TRAPPC2, TRAPPC5, TRIM11, TRIM14, TRIM2, TRIM29, TRIM36, TRIM4, TRIO, TRIP11, TRMT10A, TRO, TRPC1, TRPS1, TRPV2, TRUB1, TSFM, TSHZ3, TSN, TSPAN3, TSPAN4, TSPYL1, TSPYL2, TTC39A, TTC7B, TTYH1, TUBA4A, TUBB6, TULP4, TUSC1, TWIST2, UACA, UBD, UBP1, UBR7, UCHL1, UFL1, UMOD, UNC5B, UNG, USH1C, USP6NL, VAMP5, VAMP8, VANGL1, VAPA, VAV3, VCF2, VEGFD, VGLL3, VIT, VSNL1, VSX1, VTCN1, VWF, WASF1, WDR3, WFDC2, WNK3, WNT11, WNT3, WNT5A, WSB1, WWC1, YPEL4, YPEL5, YY1AP1, ZBTB47, ZC3H8, ZCCHC24, ZFHX4, ZFP36, ZFP36L2, ZFP62, ZHX3, ZMYND8, ZNF165, ZNF185, ZNF219, ZNF33A, ZNF550, ZNF561, ZNF562, ZNF594, ZNF92, ZNHIT3, ZSCAN16, ZZZ3
Column: bcr1608-S8.XLS-NormalStromaVsEpiCla_11391C_csv-GeneName
Caption: Additional file 8A complete list of tissue specific expression markers identified in this study  Click here for file

Genes (360): ABAT, ABCA1, ABCA6, ABCB10, ABHD13, ABI1, ACKR3, ACVR1, ADAM10, ADAMTSL1, ADCY7, ADD3, ADGRD1, ADM, ADO, AGFG1, AGL, ANGPTL1, ANKRD36, ANKRD36B, ANO8, ANOS1, ANTXR1, AP1S2, ARHGAP24, ARHGAP42, ARHGEF10, ARL6IP5, ARNT2, ARRDC3, ASAP1, ASCC3, ASH1L, ASNS, ASPA, ASPN, ASRGL1, ATF7IP2, ATP11A, AUH, AZGP1, BACH1, BAG2, BAZ1A, BAZ2B, BBOX1, BCLAF3, BEND3, BHLHE22, BIRC3, BMAL1, BMP7, BPGM, C1GALT1, C20orf96, CAPN6, CARNMT1, CCDC125, CCDC50, CCDC6, CCL13, CCL8, CCNJ, CD28, CD69, CD96, CDADC1, CDH11, CEP126, CFAP97, CGGBP1, CH25H, CLIC2, CLK4, CLN5, CNDP2, CNOT6, COL13A1, COL3A1, COL4A5, COL5A2, COLEC12, COMMD8, CPE, CPSF2, CREB5, CRLF3, CTHRC1, CTSK, CUX1, CXCL1, CXCL2, CXCL8, DACH1, DCK, DCLK1, DCUN1D1, DDHD2, DEXI, DHFR, DMXL1, DNAAF2, DNAJC3, DNAJC8, DNM1L, DOK6, DPH3, DPT, DSC3, EDEM3, ELF5, ELN, ELP4, ENAH, ERO1A, EXOC8, EYA2, F13A1, F2RL2, FAM171B, FAM193A, FAP, FBN1, FBXL4, FBXO30, FERRY3, FGF9, FLRT2, FMN2, FNDC3A, FOLH1, FRZB, FSTL1, FYB1, GBP3, GDF10, GEM, GIMAP4, GLDN, GLIPR1, GLS, GLT8D1, GNG10, GNPDA2, GOLM2, GPSM2, GPX7, GRID1, H2AC8, HACD2, HAUS3, HELQ, HMCN1, HMOX1, IFRD1, IKZF5, IL17D, IMPACT, INPP5A, IRS1, ITGAV, JAG1, JAZF1, KATNAL2, KCND2, KCNMB4, KCTD10, KIAA0232, KIF2A, KIT, LARGE1, LILRB5, LOXL1, LRIG3, LRP12, LTBP1, LUC7L, LUC7L3, LUM, LYVE1, MAFB, MAGEF1, MAN1C1, MARK1, MDFIC, MEIS2, MELTF, MEX3B, MLLT10, MPDZ, MRPL3, MRPS10, MS4A4A, MS4A6A, MTERF1, MTHFR, MTO1, MTRES1, MTSS1, MUC1, MYBPC1, NAA30, NAP1L5, NCF2, NDFIP2, NDUFAF4, NECTIN3, NFYA, NID2, NOTCH4, NSD3, NUDCD1, NUMB, NUP43, NUP58, OAF, OGN, OLFM4, ORMDL1, OSGEPL1, OSR2, P2RY14, PAPLN, PAQR3, PARD6G, PCOLCE2, PDCL, PDE1A, PDE4DIP, PDGFD, PDIK1L, PDLIM3, PDPN, PDS5A, PDZRN4, PHTF2, PIGA, PIGR, PKD2, PLEK, PLEKHS1, PLN, PLSCR4, PNISR, PNPLA4, POGLUT2, PPIC, PPP1CB, PRAC1, PRDM10, PRG4, PRICKLE2, PRKG1, PRND, PRPF18, PTGFR, PTPN13, PTPN21, PXK, QKI, RAB22A, RAB6A, RABGAP1L, RAD54L2, RAPGEF5, RBM12, RCAN2, RCBTB1, RDH10, RDH14, REEP3, RHOJ, RINT1, RLIM, RNF128, RNF19A, RNF213, RNF6, ROPN1, ROR1, RRN3, RTP4, RUFY2, RUNX1T1, SAMD9, SCAMP1, SCRN3, SEC62, SEMA3D, SFRP2, SFSWAP, SFXN4, SGCB, SH3D19, SIRPA, SLAIN2, SLC12A2, SLC1A3, SLC30A6, SLC40A1, SLC41A2, SLC7A7, SLC8A1, SLIT2, SLU7, SMG1, SMPDL3A, SMYD4, SNX2, SOCS5, SPON1, SPTLC3, SSB, SSTR1, SYNJ2BP, TAF2, TAF9B, TBC1D12, TBX1, TCFL5, TCIM, TET2, THAP10, THAP6, TMEM17, TMEM200A, TMEM39A, TRIM32, TRPS1, TSEN15, TSPAN2, TWSG1, TYW1, UBE2B, UBR3, UGT2B10, USP42, USP54, USP6NL, VEGFD, VGLL3, VPS13B, VPS4B, VPS54, WDR26, WIF1, XG, YPEL2, ZBED4, ZBTB14, ZC3H8, ZCCHC10, ZKSCAN7, ZNF284, ZNF415, ZNF436, ZNF469, ZNF518A, ZNF561, ZNF708
Column: bcr1608-S10.xls-SuppTable7_csv-GeneName
Caption: Additional file 10A list of genes differentially expressed between cellular and pauci cellular fibrotic stroma clusters  Click here for file

Genes (18): AOC3, CCN5, CD36, CDH1, COL1A2, DDR1, ELF5, F11R, FBN1, IGFBP7, KIT, KRT14, KRTCAP3, PERP, PPP1CB, PTGIS, SFRP4, TEK
Column: bcr1608.nxml--Gene_symbol
Caption: basal lamina, epithelial cell differentiation as well as epidermal growth factor receptor activity (Table **2**)  Selected tissue markers identified for normal stroma and normal epitheliumSFRP4AOC3PTGISTEKIGFBP7COL1A2WISP2FBN1CD36PPP1CBK03200PERPDDR1CDH1KRT14F11RKITKRTCAP3ELF5

Genes (102): ABAT, ABI1, ACKR3, ACVR1, ADAM10, ADAMTSL1, ADCY7, ADGRD1, ADM, AGL, ANOS1, ARL6IP5, ARNT2, ASPN, AZGP1, BIRC3, BMAL1, BMP7, CCL13, CCL8, CD28, CD69, CD96, CNDP2, COL13A1, COL3A1, COL4A5, COL5A2, CPE, CTHRC1, CXCL1, CXCL2, CXCL8, DCLK1, DNM1L, DPT, DSC3, ELN, EYA2, F13A1, FAP, FLRT2, FMN2, FOLH1, FRZB, FSTL1, FYB1, GDF10, GEM, GNPDA2, GPSM2, GRID1, HMOX1, IFRD1, IL17D, INPP5A, IRS1, JAG1, KCND2, KCNMB4, KIT, LARGE1, LILRB5, LOXL1, LRP12, LTBP1, LUM, MARK1, MELTF, MS4A4A, MS4A6A, MTSS1, MYBPC1, NID2, NOTCH4, P2RY14, PDCL, PDE1A, PKD2, PLEK, PRKG1, RAB22A, RAB6A, RCAN2, RHOJ, ROR1, SFRP2, SFXN4, SGCB, SLC1A3, SLC40A1, SLC8A1, SLIT2, SMPDL3A, SNX2, SOCS5, SPON1, SSTR1, TAF2, TSPAN2, VEGFD, WIF1
Column: bcr1608-S11.xls-Data_S4-Gene
Caption: Additional file 11A list of GO terms overrepresented by genes differentially expressed between cellular and pauci cellular fibrotic stroma clusters  Click here for file

Paper: PMC1779486
